Gene lists read by software from the paper's tables and supplementary files (Rummagene). Names were converted to human gene symbols, whatever the organism studied; row order is not kept.

Genes (15): GPX4 LFNG ACTB DPP4 CHEK1 CHEK2 CDKN1A ATM SERPINB5 RFNG ACSL4 SLC7A11 MFNG PRKN ATR
Column: ADVS-11-2402795-s001.docx-1-Gene_name

Paper: PMC11481204
